Paper: PMC12455977 (part 7 of 7)
Gene lists read by software from the paper's tables and supplementary files (Rummagene). Names were converted to human gene symbols, whatever the organism studied; row order is not kept.

Column: jvi.00829-25-s0003.xlsx-Supplementary_table_3E-Unnamed_4
Genes (237): ABCC3 ACAT1 ACO1 ACTBL2 ADA ADAM17 ADD3 ADPGK ADSL AIDA AKAP12 AMDHD2 AMPD2 ANKH ANTXR1 ANTXR2 AP2A2 AP2M1 AP2S1 ARHGAP18 ARL8A ARPC3 ARPC5L ASNS ATG3 ATP11B ATP7A BAG2 BCAT1 BPGM BPNT2 C1GALT1 C1GALT1C1 CALHM2 CAP2 CD46 CD99L2 CDC50A CDH11 CDIPT CEMIP2 CKB CLIC4 CLPTM1L CMTM3 CMTM6 CNN2 CNN3 CNP CRTAP CSPG4 CTSA CUL4B CUTA CYB561D2 CZIB DCTD DNAJB2 DNAJB4 DNASE1L1 DUSP3 EFR3A EHD3 EIF4A2 ENO2 ENPP4 EPB41L2 EPHB2 ERGIC2 ESD EVA1A EVA1B EXOC7 FABP3 FAM114A1 FAS FCGRT FERMT2 FIBP FSTL1 FTH1 FZD1 FZD2 GBP1 GIPC1 GLB1L2 GLO1 GLT8D1 GMFB GMPPA GNAI1 GNPDA2 GOLM2 GPR108 GSTM3 GSTT1 GYPC H1-8 IAH1 IFITM2 IFITM3 IGF1R IGFBP7 IGSF8 INPP5A INPPL1 IPO9 JAM3 KDELR3 KIAA2013 LAMTOR3 LAMTOR4 LGSN LHFPL2 LPAR1 LRSAM1 LUZP1 MACF1 MARVELD1 MINK1 MRAS MTDH MXRA8 MYH10 MYO1B MYO1D MYO1E NAPG NCS1 NECTIN2 NF2 NHERF2 NPC2 NPEPL1 NQO2 NRBP1 NRP1 NTMT1 ORAI1 OXSR1 PACC1 PALLD PANX1 PARVA PDCD1LG2 PDLIM5 PEF1 PGM2L1 PGM3 PGRMC1 PI4KA PLAUR PLCB4 PLCD1 PLCG1 PLPP3 PLSCR4 PLXNC1 PLXND1 PON2 POTEI PPP3CA PRKACA PRKAR1A PRKAR2A PTP4A1 RAB23 RCN2 RETREG3 REXO2 RIC8A RNF11 RNH1 SDCBP2 SEC24D SEC31A SEC63 SELENBP1 SEPTIN11 SH3BGRL SH3BGRL3 SLC12A4 SLC16A2 SLC22A4 SLC26A2 SLC26A6 SLC2A4 SLC30A1 SLC33A1 SLC35B1 SLC35B2 SLC35H1 SLC38A10 SLC39A10 SLC4A7 SLC8A1 SLC9A6 SNTB2 SNX9 SPCS3 SQSTM1 SRGAP1 STAT1 STIMATE STX2 STXBP1 SYNGR1 SYS1 TAB1 TECTA TGFB1I1 TIMP2 TJP1 TM2D2 TMEM165 TMEM181 TMEM205 TMEM63B TMEM87B TMX4 TNPO1 TP53I3 TPM1 TRHDE TSPAN6 TUBB4B TUBB6 UAP1L1 UFM1 UGDH UROD USP14 UTRN WLS ZDHHC20 ZFYVE19 ZYX

Column: jvi.00829-25-s0003.xlsx-Supplementary_table_3E-Unnamed_11
Genes (245): ABCC3 ACAT1 ACO1 ACTBL2 ADA ADAM17 ADD3 ADPGK ADSL AIDA AKAP12 AMDHD2 AMPD2 ANKH ANTXR1 ANTXR2 AP2A2 AP2M1 AP2S1 ARHGAP18 ARL8A ARPC3 ARPC5L ASNS ATG3 ATP11B ATP7A BAG2 BCAT1 BPGM BPNT2 C1GALT1 C1GALT1C1 CALHM2 CAP2 CBX6 CD46 CD99L2 CDC50A CDH11 CDIPT CEMIP2 CKB CLIC4 CLPTM1L CMTM3 CMTM6 CNN2 CNN3 CNP CRTAP CSPG4 CTSA CUL4B CUTA CYB561D2 CZIB DCTD DNAJB2 DNAJB4 DNASE1L1 DUSP3 EFR3A EGLN1 EHD3 EIF4A2 ENO2 ENPP4 EPB41L2 EPHB2 ERGIC2 ESD EVA1A EVA1B EXOC7 FABP3 FAM114A1 FAS FCGRT FERMT2 FIBP FMNL3 FSTL1 FTH1 FZD1 FZD2 GBP1 GIPC1 GLB1L2 GLO1 GLT8D1 GMFB GMPPA GNAI1 GNPDA2 GOLM2 GPR108 GSTM3 GSTT1 GYPC H1-8 IAH1 IFITM2 IFITM3 IGF1R IGFBP7 IGSF8 INPP5A INPPL1 IPO9 JAM3 KDELR3 KIAA2013 LAMTOR3 LAMTOR4 LGSN LHFPL2 LPAR1 LRSAM1 LUZP1 MACF1 MAP1LC3B2 MARVELD1 MINK1 MRAS MTDH MXRA8 MYH10 MYO1B MYO1D MYO1E NAPG NCS1 NECTIN2 NF2 NHERF2 NOMO3 NPC2 NPEPL1 NQO2 NRBP1 NRP1 NTMT1 ORAI1 OXSR1 PACC1 PALLD PANX1 PARVA PDCD1LG2 PDLIM5 PEF1 PGM2L1 PGM3 PGRMC1 PI4KA PLAUR PLCB4 PLCD1 PLCG1 PLPP3 PLSCR4 PLXNC1 PLXND1 PON2 POTEI PPP3CA PRKACA PRKAR1A PRKAR2A PTP4A1 RAB23 RCN2 RETREG3 REXO2 RIC8A RNF11 RNH1 RRAGB RRAGC SDCBP2 SEC24D SEC31A SEC63 SELENBP1 SEPTIN11 SH3BGRL SH3BGRL3 SLC12A4 SLC16A2 SLC22A4 SLC26A2 SLC26A6 SLC2A4 SLC30A1 SLC33A1 SLC35B1 SLC35B2 SLC35H1 SLC38A10 SLC39A10 SLC4A7 SLC8A1 SLC9A6 SNTB2 SNX9 SPCS3 SQSTM1 SRGAP1 STAT1 STIMATE STX2 STXBP1 SYNGR1 SYS1 TAB1 TECTA TGFB1I1 TIMP2 TJP1 TM2D2 TMEM165 TMEM181 TMEM205 TMEM63B TMEM87B TMX4 TNPO1 TP53I3 TPM1 TRHDE TSPAN6 TUBB4B TUBB6 U2AF1 UAP1L1 UFM1 UGDH UROD USP14 UTRN WLS ZDHHC20 ZFYVE19 ZYX

Column: jvi.00829-25-s0003.xlsx-Supplementary_table_3F-Unnamed_4
Genes (161): ABHD17B ABLIM1 ACP3 ADI1 AKR1C2 ALYREF AP1G2 AP1S3 AP4M1 ARFIP2 ARHGAP42 ARHGDIB ARHGEF37 ARL2BP ARRDC1 ASF1A ATG9A ATXN2L BET1 BOLA2B C10orf71 C1orf116 C9orf78 CCDC186 CCNB1 CCNB2 CD1D CDH3 CES2 CHMP4C CLCA2 CLDN8 CLNS1A CNTN1 COG8 CPSF7 CRIP1 CRYBG1 CWF19L1 DBR1 DCTPP1 DHX36 DNAJC7 DYNLT1 ELP6 EMB ENTPD3 EPHX2 FBP2 FBXO3 FHIP1A FRRS1 FXYD3 GBP6 GDA GNB1L GOLGA5 GSPT2 GSTZ1 HAT1 HIKESHI HIP1R HTATIP2 IDI1 IL18 IL1RN ILKAP ITSN2 JPT2 KCNK1 KNTC1 KRT13 KRT19 KRT34 LPAR2 LRATD2 LSR LYPD3 MAD2L1 MARVELD3 MBP METTL25B METTL5 MKLN1 NDRG2 NDRG4 NEDD1 NHSL1 NIPAL1 NIPAL4 NUDT15 OAS1 OGFOD1 OSBPL11 OSTM1 PCSK5 PDLIM2 PIGG PPIH PPIL1 PPP1R13L PPP6C PQBP1 PRR15 PTER PTPN6 PXMP2 QTRT1 QTRT2 RBM33 RPA3 RPIA RPS21 S100A2 SAAL1 SCAI SEC14L2 SERPINB7 SH3YL1 SHTN1 SLCO3A1 SMG8 SNW1 SORCS2 SORL1 SPECC1 SPINT2 SRPK2 ST14 ST3GAL4 ST6GALNAC2 SYNRG SYT5 TCHH TGFBI THBD THG1L TINAGL1 TMEM45B TMEM51 TMEM54 TMPRSS11E TRAPPC10 TRMT61A TUBE1 TUBGCP3 UBE2O UBFD1 UCHL5 ULBP2 URM1 USP7 VAMP8 VIPAS39 WASHC2A WBP11 WIPF2 YBX3 ZFYVE16 ZMAT2 ZWILCH

Column: jvi.00829-25-s0003.xlsx-Supplementary_table_3F-Unnamed_11
Genes (163): ABHD17B ABLIM1 ACP3 ADI1 AKR1C2 ALYREF AP1G2 AP1S3 AP4M1 ARFIP2 ARHGAP42 ARHGDIB ARHGEF37 ARL2BP ARRDC1 ASF1A ATG9A ATXN2L BET1 BOLA2B C10orf71 C1orf116 C9orf78 CALB1 CCDC186 CCNB1 CCNB2 CD1D CDH3 CES2 CHMP4C CLCA2 CLDN8 CLNS1A CNTN1 COG8 CPSF7 CRIP1 CRYBG1 CWF19L1 DBR1 DCTPP1 DHX36 DNAJC7 DYNLT1 ELP6 EMB ENTPD3 EPHX2 FBP2 FBXO3 FHIP1A FRRS1 FXYD3 GBP6 GDA GNB1L GOLGA5 GSPT2 GSTZ1 HAT1 HIKESHI HIP1R HTATIP2 IDI1 IL18 IL1RN ILKAP ITSN2 JPT2 KCNK1 KNTC1 KRT13 KRT19 KRT34 LPAR2 LRATD2 LSR LYPD3 MAD2L1 MARVELD3 MBP METTL25B METTL5 MKLN1 NDRG2 NDRG4 NEDD1 NHSL1 NIPAL1 NIPAL4 NUDT15 OAS1 OGFOD1 OSBPL11 OSTM1 PCSK5 PDLIM2 PIGG PPIH PPIL1 PPP1R13L PPP6C PQBP1 PRR15 PTER PTPN6 PXMP2 QTRT1 QTRT2 RBM33 RPA3 RPIA RPS21 S100A2 SAAL1 SCAI SEC14L2 SERPINB7 SH3YL1 SHTN1 SLCO3A1 SMG8 SNW1 SORCS2 SORL1 SPECC1 SPINT2 SRPK2 ST14 ST3GAL4 ST6GALNAC2 SYNRG SYT5 TCHH TGFBI THBD THG1L TINAGL1 TMEM45B TMEM51 TMEM54 TMPRSS11E TRAPPC10 TRMT61A TUBE1 TUBGCP3 UBE2O UBFD1 UCHL5 ULBP2 URM1 USP7 VAMP8 VIPAS39 WASHC2A WBP11 WIPF2 YBX3 ZFYVE16 ZMAT2 ZMIZ2 ZWILCH

Column: jvi.00829-25-s0003.xlsx-Supplementary_table_3G-Unnamed_4
Genes (308): AAMP ABCE1 ACP1 ADISSP ADK AFAP1L2 AFTPH AGFG1 AHNAK2 AKR1B10 ALKBH3 ANKFY1 AP1G1 AP1M1 AP1M2 AP1S1 AP1S2 AP3B1 AP3S1 AP4S1 ARF5 ARFGEF1 ARFGEF2 ARFIP1 BABAM2 BAIAP2L1 BCAR1 BCL2L1 BICD2 BIN3 BKGD BLVRA BLVRB BPNT1 BRCC3 BUB3 C17orf75 C5orf15 CACYBP CARM1 CARNMT1 CASC3 CC2D1A CCDC22 CCDC25 CCDC43 CCDC6 CCDC9 CCDC93 CD2AP CDK1 CERT1 CFDP1 CHMP1A CHORDC1 CIAO2A CLDN12 CLEC2B CLINT1 CLIP1 CLTB CMTM8 CNIH4 CNOT9 COASY COLGALT1 COMMD10 COPB1 CPSF6 CRABP2 CRIP2 CRKL CROT CRYZL1 CSNK2B DCPS DCTN3 DCUN1D1 DCXR DDX5 DENR DIP2B DNAJB1 DNAJC17 DNM2 DPP9 DUT DYM DYNC1LI1 DYNC1LI2 EEA1 EIF2B1 EIF3C EIF3H EIF4A3 ELAVL1 EMD EMG1 ENSA EPS15 EPS15L1 EPS8L2 EWSR1 EXOSC4 FAM114A2 FAM91A1 FAR1 FMR1 FNBP1L GALE GALM GALNT3 GALNT7 GATD1 GCLC GGA3 GGPS1 GLMN GMPS GOLPH3L GOSR1 GPHN GPN1 GRIPAP1 HAGH HCFC1 HCFC2 HEATR5B HGS HMGB1 HSPA4L HSPBP1 HUWE1 IFI35 IGBP1 IST1 ITSN1 JMJD7 JPT1 KIAA0930 KIF2A KIF5B KLC2 LACTB2 LDLR LENG1 LGALS8 LRBA LYPLAL1 MAGOHB MARVELD2 MCTS1 MEMO1 MITD1 MON2 MTM1 MTOR MTREX MYCBP MYG1 NAA10 NADSYN1 NAE1 NAPRT NDUFAF4 NFATC2IP NMI NMT1 NONO NPLOC4 NUCKS1 OGFR OSBPL9 PABPC4L PAK2 PAWR PBDC1 PCBP2 PCDH1 PCNP PDLIM4 PHLDB2 PI4KB PIR PITHD1 PMM2 POLR2G PPIL3 PPM1F PPM1H PPP1CC PPP1R21 PPP2R5A PRMT5 PSMD11 PSMD13 PSMD4 PSMG1 PSPC1 PSTPIP2 PTBP2 PTK2 PTPN23 PURB PYCARD PYM1 QNG1 QSOX2 RAB11A RAB12 RAB3D RAB4A RAB8A RABL6 RAE1 RAI1 RBKS RELCH RHOB SARNP SCYL2 SEC23B SFT2D2 SH3BP5L SH3GLB1 SHC1 SHMT1 SLC35F2 SLC35F6 SLC39A1 SLC43A3 SLC50A1 SMAP1 SMPDL3B SMU1 SNCG SNRPA SNRPD1 SNRPE SNX1 SNX2 SNX5 SNX6 SORBS3 SPAG9 SPINT1 SPRYD7 SRM SRP9 STAM STAM2 STAMBP SYT1 TACC2 TAF15 TATDN1 TBC1D22A TCEA1 TFG THUMPD1 TIA1 TIPRL TJP2 TKFC TMEM243 TMPO TNFSF9 TOLLIP TOM1L1 TPRG1L TRAPPC1 TRAPPC12 TRAPPC2L TRAPPC3 TRAPPC4 TRAPPC5 TRIM29 TSPAN13 TTC1 TUBGCP4 TXNDC17 UBE2G1 UBXN1 UCHL3 UFD1 UPF1 UPF2 USP32 USP8 VARS1 VPS11 VPS26B VPS33B VPS45 VPS50 VPS52 VPS53 WASHC2C WASHC3 WASHC4 WASHC5 WASL WDR13 WDR77 YIPF1 YTHDF2 ZFPL1 ZNF207

Column: jvi.00829-25-s0003.xlsx-Supplementary_table_3G-Unnamed_11
Genes (314): AAMP ABCE1 ACP1 ADISSP ADK AFAP1L2 AFTPH AGFG1 AHNAK2 AKR1B10 ALKBH3 ANKFY1 AP1G1 AP1M1 AP1M2 AP1S1 AP1S2 AP3B1 AP3S1 AP4S1 ARF5 ARFGEF1 ARFGEF2 ARFIP1 BABAM2 BAIAP2L1 BCAR1 BCL2L1 BICD2 BIN3 BKGD BLVRA BLVRB BNIP2 BPNT1 BRCC3 BUB3 C17orf75 C5orf15 CACYBP CARM1 CARNMT1 CASC3 CC2D1A CCDC22 CCDC25 CCDC43 CCDC6 CCDC9 CCDC93 CCZ1B CD2AP CDK1 CERT1 CFDP1 CHMP1A CHORDC1 CIAO2A CLDN12 CLEC2B CLINT1 CLIP1 CLTB CMTM8 CNIH4 CNOT9 COASY COLGALT1 COMMD10 COPB1 CPSF6 CRABP2 CRIP2 CRKL CROT CRYZL1 CSNK2B DCPS DCTN3 DCUN1D1 DCXR DDX5 DENR DIP2B DNAJB1 DNAJC17 DNM2 DPP9 DUT DYM DYNC1LI1 DYNC1LI2 EEA1 EIF2B1 EIF3C EIF3H EIF4A3 ELAVL1 EMD EMG1 ENSA EPS15 EPS15L1 EPS8L2 EWSR1 EXOSC4 FAM114A2 FAM91A1 FAR1 FMR1 FNBP1L GALE GALM GALNT3 GALNT7 GATD1 GCLC GGA3 GGPS1 GLMN GMPS GOLPH3L GOSR1 GPHN GPN1 GRIPAP1 HAGH HCFC1 HCFC2 HEATR5B HGS HMGB1 HSPA4L HSPBP1 HUWE1 IFI35 IGBP1 IST1 ITSN1 JMJD7 JPT1 KIAA0930 KIF2A KIF5B KLC2 LACTB2 LDLR LENG1 LGALS8 LRBA LYPLAL1 MAGOHB MARVELD2 MCTS1 MEMO1 MITD1 MON2 MTM1 MTOR MTREX MYCBP MYG1 NAA10 NADSYN1 NAE1 NAPRT NDUFAF4 NFATC2IP NMI NMT1 NONO NPLOC4 NUCKS1 OGFR OSBPL9 PABPC4L PAK2 PAWR PBDC1 PCBP2 PCDH1 PCNP PDLIM4 PHLDB2 PI4KB PIR PITHD1 PMM2 POLR2G PPIL3 PPM1F PPM1H PPP1CC PPP1R21 PPP2R5A PRMT5 PSMD11 PSMD13 PSMD4 PSMG1 PSPC1 PSTPIP2 PTBP2 PTK2 PTPN23 PURB PYCARD PYM1 QNG1 QSOX2 RAB11A RAB12 RAB3D RAB4A RAB8A RABL6 RAE1 RAI1 RBKS RELCH RHOB SARNP SCYL2 SEC23B SFT2D2 SH3BP5L SH3GLB1 SHC1 SHMT1 SLC35F2 SLC35F6 SLC39A1 SLC43A3 SLC50A1 SMAP1 SMPDL3B SMU1 SNCG SNRPA SNRPD1 SNRPE SNX1 SNX2 SNX5 SNX6 SORBS3 SPAG9 SPINT1 SPRYD7 SRM SRP9 STAM STAM2 STAMBP SUMO3 SYT1 TACC2 TAF15 TATDN1 TBC1D22A TCEA1 TFG THUMPD1 TIA1 TIPRL TJP2 TKFC TMEM243 TMPO TNFSF9 TOLLIP TOM1L1 TPRG1L TRAPPC1 TRAPPC12 TRAPPC2 TRAPPC2L TRAPPC3 TRAPPC4 TRAPPC5 TRIM29 TSPAN13 TTC1 TUBG1 TUBGCP4 TXNDC17 UBE2D3 UBE2G1 UBXN1 UCHL3 UFD1 UPF1 UPF2 USP32 USP8 VARS1 VPS11 VPS26B VPS33B VPS45 VPS50 VPS52 VPS53 WASHC2C WASHC3 WASHC4 WASHC5 WASL WDR13 WDR77 YIPF1 YTHDF2 ZFPL1 ZNF207

Column: jvi.00829-25-s0003.xlsx-Supplementary_table_3H-Unnamed_4
Genes (607): AARS1 ABCF1 ABHD12 ABHD14B ABRAXAS2 ACAA1 ACBD3 ACE ACER1 ACOT1 ACTR10 ACY1 ACYP1 ADAM15 ADCY10 ADD1 ADPRS AFF1 AGL AGO1 AGO2 AGPS AGTRAP AHCYL2 AIMP2 AIP AK1 ALAD ALDH3A1 ALDH7A1 ANKRD13A AP1AR AP3M2 APH1A APRT ARF1 ARFGAP1 ARFRP1 ARL1 ARL3 ARMH3 ARPP19 ASCC1 ASCC2 ASL ATP11C ATP2C1 ATP6V0A2 ATP6V0C ATP9A ATP9B ATXN10 B4GALT1 B4GALT4 BAG5 BCL2L13 BET1L BID BROX BSDC1 BTF3 C11orf68 C2CD5 C2orf69 CACFD1 CANT1 CAPNS2 CASP3 CASP6 CBFB CBL CBR3 CC2D1B CCDC124 CCDC126 CCDC33 CCDC50 CDK6 CDV3 CFAP20 CHMP1B CHMP2A CHMP2B CHMP3 CHMP4A CHMP5 CHST14 CIRBP CKAP5 CLCN3 CLTA CMPK1 CNBP CNNM4 CNOT1 CNOT10 CNOT3 CNOT7 CNPY2 COG3 COL17A1 COL7A1 COMMD3 COMMD4 COMMD7 COMMD9 COMT COPG1 COPS2 COPS4 COPS5 COPS6 COPS7A COPS7B CPD CPNE2 CRK CRYZ CSK CSNK1D CSTB CSTF3 CTNNBL1 CTPS1 CUL1 CUL2 CUL5 CUX1 CUX2 CWC27 CYB561 CYSTM1 DAGLA DAGLB DCTN1 DCTN2 DCTN4 DDAH1 DDT DDX1 DDX17 DDX3X DHX15 DHX29 DNAJA1 DNAJC13 DNAJC3 DNAJC8 DNPEP DNPH1 DOP1A DOP1B DRG1 DSC3 DTD1 DYNC1H1 DYSF EDF1 EFCAB14 EFTUD2 EIF1 EIF4B EIF4E EIF4E2 EIF4G2 EIPR1 ELOB EMC2 EMC7 EML2 ENAH ENO3 ENOPH1 EPN2 EPPK1 ERAP1 ERGIC3 EXOC2 EXOC3 EXOC4 EXOC5 EXOC6B F3 FABP5 FAF1 FAHD1 FAM174A FAM177A1 FAM234B FAM3C FBXL20 FCHO2 FEZ2 FHIP2A FIS1 FKBP15 FLII FN3KRP FNTA FNTB FOCAD FRYL FTO FUBP1 G3BP2 GALNT1 GALNT5 GART GBF1 GCLM GDE1 GET3 GET4 GFPT1 GIGYF2 GINS4 GLTP GMPPB GMPR2 GNPNAT1 GOLIM4 GOLPH3 GPR107 GPS1 GPX4 GRB2 GRHPR GSK3A GUSB H6PD HDDC2 HDHD2 HEATR5A HFE HIF1AN HINT1 HMBS HMOX2 HNRNPA1 HNRNPA3 HNRNPDL HNRNPF HNRNPH1 HNRNPM HOOK3 HRAS HS1BP3 HS2ST1 HSPA2 HYPK IARS1 IER3IP1 IFT25 IMPA1 IMPDH2 INPP4B ITFG1 ITPA KATNAL2 KCNAB2 KDELR2 KHDRBS1 KHDRBS2 KHSRP KIAA0319L KLC3 KLC4 KPNA3 KPNA4 KRT35 KYAT3 LANCL1 LANCL2 LCP1 LEPROT LEPROTL1 LGALS3 LHPP LIMA1 LIN7C LMAN2L LMBRD2 LMO7 LRRC47 LRRC8C LRRC8E LRRFIP1 LRRFIP2 LSM12 LSM2 LSM8 LYN LZIC LZTFL1 MANF MAPK15 MARCKSL1 MARK2 MAT2B MB21D2 MFSD1 MGAT2 MGST2 MINPP1 MOB1A MOB1B MON1B MTMR6 MTMR9 MVD NAA25 NAA50 NAGPA NASP NCK1 NCK2 NDE1 NDFIP1 NECAP1 NECAP2 NECTIN4 NEDD4 NEDD8 NIF3L1 NIT1 NLN NOL3 NRDC NRP2 NT5C NT5C2 NT5DC1 NUDCD3 NUDT13 NUDT16 NUDT21 OGA OSBPL1A OSGEP OSTF1 PAAF1 PAFAH1B2 PAFAH1B3 PAIP1 PARP4 PCBD1 PCK1 PCMT1 PCYT1A PCYT2 PDCL3 PDE6D PDLIM7 PDXK PFKL PFKM PFKP PGLS PGP PI4K2B PICALM PIN1 PIN4 PLCB3 PLOD3 PLPBP PLPP2 PNPO PPCS PPIC PPM1A PPM1B PPP1R12A PPP2CB PPP2R5C PPP2R5D PPP2R5E PPP5C PPP6R3 PREP PRKAA1 PROCR PRPSAP2 PRRC1 PRRC2C PSMC1 PSMC3 PSMC5 PSMC6 PSMD12 PSMD3 PSMD9 PSMG2 PSPH PTGR1 PTMS PTP4A2 PTPN11 PTRH2 PURA PWP1 QDPR RAB18 RAB22A RAB2B RAB32 RAB34 RAB4B RAB5A RAB6B RAB8B RAB9A RABAC1 RABEP1 RABGAP1 RABGEF1 RABGGTA RAD23A RAD23B RAP1A RAP1GDS1 RAP2C RASA1 RASA3 RBM3 RBX1 RHEB RHOC RHOG RILPL1 ROCK2 RPL18A RPS8 RTCB RTRAF RWDD1 S100A13 SAP30BP SAR1A SBDS SCAMP1 SCAMP4 SCRN1 SCRN2 SCYL1 SEC13 SEC23IP SEC24A SEC24B SEC61B SEH1L SEPHS1 SEPTIN8 SERINC5 SERPINB8 SETD3 SETD7 SFT2D3 SGMS1 SGTA SH3GL1 SHB SHOC2 SKIC8 SLC11A2 SLC20A1 SLC20A2 SLC22A15 SLC30A7 SLC35A2 SLC35C1 SLC35E2B SLC36A4 SLC37A3 SLC38A1 SLC49A4 SLC5A6 SLC9A8 SLIT1 SLK SMG9 SNAP29 SND1 SNF8 SNRPA1 SNX12 SNX27 SNX3 SNX4 SNX8 SPAG7 SPAST SPNS1 SPR SRC SRP19 STAB2 STARD3 STARD3NL STK10 STK24 STRAP STRN STUB1 STX10 STX12 STX16 STX5 STX8 STXBP2 STXBP5 SUGT1 SUMF2 SVIL SWAP70 SYAP1 SYNGR3 TAGLN2 TBC1D13 TBC1D20 TBCA TES TGFBRAP1 TGOLN2 TIAL1 TIGAR TMED4 TMEM123 TMEM127 TMEM167A TMEM168 TMEM219 TMEM230 TMEM259 TMEM267 TMEM50B TMEM63A TMEM87A TMEM9 TMOD2 TMSB10 TNFSF13B TPMT TPT1 TRAPPC6B TRAPPC8 TRIM25 TRIP10 TRNT1 TSG101 TSNAX TTC39C TTLL12 TWF1 TWF2 TXLNA U2AF2 UAP1 UBA3 UBAP2L UBE2H UBE2K UBE2M UBE2N UBE2V1 UBE2Z UBLCP1 UBR4 UFC1 ULBP3 USP15 USP9X USP9Y UXT VAMP2 VAMP4 VBP1 VPS13C VPS26C VPS28 VPS33A VPS35L VPS36 VPS4A VPS51 VSIR VTI1A VTI1B WASF2 WBP2 WDR20 WDR45B WDR48 WWC2 XPNPEP1 XPO6 YARS1 YIF1A YIPF3 YIPF4 YIPF6 YTHDF3 ZDHHC12 ZDHHC13 ZDHHC17 ZDHHC21 ZDHHC3

Column: jvi.00829-25-s0003.xlsx-Supplementary_table_3H-Unnamed_11
Genes (618): AARS1 ABCF1 ABHD12 ABHD14B ABRAXAS2 ACAA1 ACBD3 ACE ACER1 ACOT1 ACTR10 ACY1 ACYP1 ADAM15 ADCY10 ADD1 ADPRS AFF1 AGL AGO1 AGO2 AGPS AGTRAP AHCYL2 AIMP2 AIP AK1 AKR1C3 ALAD ALDH3A1 ALDH7A1 ANKRD13A AP1AR AP3M2 APH1A APRT ARF1 ARFGAP1 ARFRP1 ARL1 ARL3 ARMH3 ARPP19 ASCC1 ASCC2 ASL ATP11C ATP2C1 ATP6V0A2 ATP6V0C ATP9A ATP9B ATXN10 B4GALT1 B4GALT4 BAG5 BCL2L13 BET1L BID BROX BSDC1 BTF3 C11orf68 C2CD5 C2orf69 CACFD1 CANT1 CAPNS2 CASP3 CASP6 CBFB CBL CBR3 CC2D1B CCDC124 CCDC126 CCDC33 CCDC50 CDK6 CDV3 CFAP20 CHMP1B CHMP2A CHMP2B CHMP3 CHMP4A CHMP5 CHST14 CIRBP CKAP5 CLCN3 CLTA CMPK1 CNBP CNNM4 CNOT1 CNOT10 CNOT3 CNOT7 CNPY2 COG3 COL17A1 COL7A1 COMMD3 COMMD4 COMMD7 COMMD9 COMT COPG1 COPS2 COPS4 COPS5 COPS6 COPS7A COPS7B CPD CPNE2 CRK CRYZ CSK CSNK1D CSTB CSTF3 CTBP2 CTNNBL1 CTPS1 CUL1 CUL2 CUL5 CUX1 CUX2 CWC27 CYB561 CYSTM1 CYTH3 DAGLA DAGLB DCTN1 DCTN2 DCTN4 DDAH1 DDT DDX1 DDX17 DDX3X DHX15 DHX29 DNAJA1 DNAJC13 DNAJC3 DNAJC8 DNPEP DNPH1 DOP1A DOP1B DRG1 DSC3 DTD1 DYNC1H1 DYNLL1 DYSF EDF1 EFCAB14 EFTUD2 EIF1 EIF4B EIF4E EIF4E2 EIF4G2 EIPR1 ELOB EMC2 EMC7 EML2 ENAH ENO3 ENOPH1 EPHB3 EPN2 EPPK1 ERAP1 ERGIC3 EXOC2 EXOC3 EXOC4 EXOC5 EXOC6B F3 FABP5 FAF1 FAHD1 FAM174A FAM177A1 FAM234B FAM3C FBXL20 FCHO2 FEZ2 FHIP2A FIS1 FKBP15 FLII FN3KRP FNTA FNTB FOCAD FRYL FTO FUBP1 G3BP2 GALNT1 GALNT5 GART GBF1 GCLM GDE1 GET3 GET4 GFPT1 GIGYF2 GINS4 GLTP GMPPB GMPR2 GNPNAT1 GOLIM4 GOLPH3 GPR107 GPS1 GPX4 GRB2 GRHPR GSK3A GUSB H6PD HDDC2 HDHD2 HEATR5A HFE HIF1AN HINT1 HMBS HMOX2 HNRNPA1 HNRNPA3 HNRNPDL HNRNPF HNRNPH1 HNRNPM HOOK3 HRAS HS1BP3 HS2ST1 HSPA2 HYPK IARS1 IER3IP1 IFT25 IMPA1 IMPDH2 INPP4B ITFG1 ITPA KATNAL2 KCNAB2 KDELR2 KHDRBS1 KHDRBS2 KHSRP KIAA0319L KLC3 KLC4 KPNA3 KPNA4 KRT35 KYAT3 LANCL1 LANCL2 LCP1 LEPROT LEPROTL1 LGALS3 LHPP LIMA1 LIN7C LMAN2L LMBRD2 LMO7 LRRC47 LRRC8C LRRC8E LRRFIP1 LRRFIP2 LSM12 LSM2 LSM8 LYN LZIC LZTFL1 MANF MAPK15 MARCKSL1 MARK2 MAT2B MB21D2 MFSD1 MGAT2 MGST2 MINPP1 MOB1A MOB1B MON1B MTMR6 MTMR9 MVD NAA25 NAA50 NAGPA NASP NCK1 NCK2 NDE1 NDFIP1 NECAP1 NECAP2 NECTIN4 NEDD4 NEDD8 NIF3L1 NIT1 NLN NOL3 NRDC NRP2 NT5C NT5C2 NT5DC1 NUDCD3 NUDT13 NUDT16 NUDT21 OGA OSBPL1A OSGEP OSTF1 PAAF1 PAFAH1B2 PAFAH1B3 PAIP1 PARP4 PCBD1 PCK1 PCMT1 PCYT1A PCYT2 PDCL3 PDE6D PDLIM7 PDXK PFKL PFKM PFKP PGLS PGP PI4K2B PICALM PIN1 PIN4 PLCB3 PLOD3 PLPBP PLPP2 PNPO PPCS PPIC PPM1A PPM1B PPP1R12A PPP2CB PPP2R5C PPP2R5D PPP2R5E PPP5C PPP6R3 PREP PRKAA1 PROCR PRPSAP2 PRRC1 PRRC2C PRSS1 PSMC1 PSMC3 PSMC5 PSMC6 PSMD12 PSMD3 PSMD9 PSMG2 PSPH PTGR1 PTMS PTP4A2 PTPN11 PTRH2 PURA PWP1 QDPR RAB18 RAB22A RAB2B RAB32 RAB34 RAB4B RAB5A RAB6B RAB8B RAB9A RABAC1 RABEP1 RABGAP1 RABGEF1 RABGGTA RAD23A RAD23B RANBP17 RAP1A RAP1GDS1 RAP2C RASA1 RASA3 RBM3 RBMX RBX1 RHEB RHOC RHOG RILPL1 ROCK2 RPL18A RPS8 RTCB RTRAF RWDD1 S100A13 SAP30BP SAR1A SBDS SCAMP1 SCAMP4 SCRN1 SCRN2 SCYL1 SEC13 SEC23IP SEC24A SEC24B SEC61B SEH1L SEPHS1 SEPTIN8 SERINC5 SERPINB8 SETD3 SETD7 SFT2D3 SGMS1 SGTA SH3GL1 SHB SHOC2 SKIC8 SLC11A2 SLC20A1 SLC20A2 SLC22A15 SLC30A7 SLC35A2 SLC35C1 SLC35E2B SLC36A4 SLC37A3 SLC38A1 SLC41A1 SLC49A4 SLC5A6 SLC9A8 SLIT1 SLK SMG9 SNAP29 SND1 SNF8 SNRPA1 SNX12 SNX27 SNX3 SNX4 SNX8 SPAG7 SPAST SPNS1 SPR SRC SRP19 STAB2 STARD3 STARD3NL STK10 STK24 STRAP STRN STUB1 STX10 STX12 STX16 STX5 STX8 STXBP2 STXBP5 SUGT1 SUMF2 SVIL SWAP70 SYAP1 SYNGR3 TAGLN2 TBC1D13 TBC1D20 TBCA TES TGFBRAP1 TGOLN2 TIAL1 TIGAR TMED4 TMEM123 TMEM127 TMEM167A TMEM168 TMEM219 TMEM230 TMEM259 TMEM267 TMEM50B TMEM63A TMEM87A TMEM9 TMOD2 TMSB10 TNFSF13B TPMT TPT1 TRAPPC6B TRAPPC8 TRIM25 TRIP10 TRNT1 TSG101 TSNAX TTC39C TTLL12 TVP23C TWF1 TWF2 TXLNA U2AF2 UAP1 UBA3 UBAP2L UBE2H UBE2K UBE2M UBE2N UBE2V1 UBE2Z UBLCP1 UBR4 UFC1 ULBP3 USP12 USP15 USP9X USP9Y UXT VAMP2 VAMP4 VBP1 VPS13C VPS26C VPS28 VPS33A VPS35L VPS36 VPS4A VPS51 VSIR VTI1A VTI1B WASF2 WBP2 WDR20 WDR45B WDR48 WWC2 XPNPEP1 XPO6 YARS1 YIF1A YIPF3 YIPF4 YIPF6 YTHDF3 ZDHHC12 ZDHHC13 ZDHHC17 ZDHHC21 ZDHHC3
